Paper: PMC9399845
Gene lists read by software from the paper's tables and supplementary files (Rummagene). Names were converted to human gene symbols, whatever the organism studied; row order is not kept.

Column: games_v10i3e35202_app2.docx-3-
Caption: impairment, target intervention (eg, serious games and exergames), and target study design (eg, RCTs). **Multimedia Appendix 2**
Genes (14): PSMD1, RPS13, RPS15, RPS16, RPS17, RPS18, RPS19, RPS20, RPS21, RPS23, RPS24, RPS25, RPS26, RPS5
